Source: Rummagene, which extracts columns of genes from supplementary tables. Genes are given as human symbols even where the study used another organism, and not in the table's order.

Genes (13): CCND1, GAPDH, GLI1, GLI2, GLI3, HPRT1, MMP9, PTCH1, SHH, SMO, SNAI1, SUFU, VEGFA
Column: fonc-09-00391.nxml--Gene
Caption: expression of the Hh pathway genes at 8 h and 24 h after treatment (**Table 6**)  Gene expression (qPCR) in DAOY cells after GANT61 treatment (10μM) in combination with radiation compared to DMSO treated cellsHh PATHWAY GENESSHHPTCH1SMOGLI1GLI2GLI3SUFUTARGET GENES OF THE Hh PATHWAYCCND1BCL-2SNAILVEGFAMMP9

Genes (11): CCND1, GLI1, GLI2, GLI3, MMP9, PTCH1, SHH, SMO, SNAI1, SUFU, VEGFA
Column: fonc-09-00391.nxml--PC3; fonc-09-00391.nxml--DAOY

Paper: PMC6527843
